Paper: PMC3033750
Gene lists read by software from the paper's tables and supplementary files (Rummagene). Names were converted to human gene symbols, whatever the organism studied; row order is not kept.

Column: 1479-7364-4-3-170.nxml--Gene
Caption: been firmly implicated in EOFAD are mutations in the amyloid precursor protein (APP), presenilin **1**  Genes associated with Alzheimer's diseaseAPPPSEN1PSEN2ApoESORL1KIBRAGAB2PCDH11X
Genes (7): PSEN2, SORL1, APP, PSEN1, PCDH11X, WWC1, GAB2
